Paper: PMC9825811
Gene lists read by software from the paper's tables and supplementary files (Rummagene). Names were converted to human gene symbols, whatever the organism studied; row order is not kept.

Column: fcac340_supplementary_data.docx-0-Case_1
Caption: Individuals diagnosed with sporadic ALS29,30 (n = 28; **Supplementary Table 1**)  Click here for additional data file
Genes (12): BBS9, C12orf57, C2, C3, C4A, C5, C6, C7, C9, PLAC8, SUPT20H, TBL1XR1
